Paper: PMC9703989 (part 2 of 2)
Source: Rummagene, which extracts columns of genes from supplementary tables. Genes are given as human symbols even where the study used another organism, and not in the table's order.

Column: peerj-10-14369-s007.xlsx-GO-CC_detail-Gene_Symbol
Genes (1170): AAMP AAR2 ABITRAM ABR ACAA2 ACAD8 ACADSB ACAP1 ACO2 ACOX1 ACSF2 ACTA1 ACTA2 ACTB ACTG1 ACTG2 ACTN4 ACTR10 ACTR1B ACTR2 ACTR3 ACVR1 ADA ADAM10 ADAMTS2 ADAMTS5 ADGRL1 ADM ADPGK ADRA2B ADRM1 AIFM2 AJUBA AKR1A1 AKT1 ALAS1 ALCAM ALDH2 ALDH4A1 ALDH7A1 ALG8 ALKBH3 AMOTL2 AMT ANGPT1 ANKRD1 ANKRD37 ANP32A ANP32B ANXA1 ANXA5 AP1S1 AP1S2 AP3B1 AP3D1 AP3S1 AP3S2 APEH APEX1 APLN AQP1 ARCN1 ARF4 ARFGAP2 ARFGAP3 ARFGEF1 ARFRP1 ARHGAP29 ARHGEF39 ARL1 ARL14EP ARL2 ARL2BP ARL3 ARL4A ARL6 ARL6IP5 ARL8B ARMC9 ARPC2 ARPC4 ARPC5 ARPC5L ARSK ARV1 ASCC3 ASF1B ASPN ATAT1 ATF4 ATG9A ATIC ATP1A1 ATP1A2 ATP1B3 ATP5F1B ATP5F1D ATP5IF1 ATP5MC1 ATP5MC3 ATP5ME ATP5MF ATP5MK ATP5PB ATP6AP1 ATP6V0A1 ATP6V0B ATP6V0D1 ATP6V1A ATP6V1B2 ATP6V1C1 ATP6V1D ATP6V1E1 ATXN10 AURKA B2M B3GNT9 B4GALT1 BABAM1 BAG2 BAIAP2 BASP1 BCAM BCL2 BDH1 BIRC5 BNIP3 BNIP3L BRCA1 BRCC3 BRD2 BRI3 BRIX1 BSCL2 BTC BUD23 BYSL C1QBP C2 C3 CA11 CABP1 CACNB2 CACYBP CALCRL CALD1 CALU CAPN1 CAPRIN1 CARD19 CAV1 CAV2 CBR4 CBY1 CCDC124 CCDC137 CCDC69 CCNB1 CCND1 CCND2 CCNF CCT2 CCT3 CCT6A CCT8 CD14 CD44 CD81 CD9 CDC42EP2 CDCA7 CDH1 CDH2 CDH6 CDK1 CDK2 CDK9 CDKN2D CDPF1 CDS2 CENPH CENPN CENPU CEP290 CEP57 CERCAM CERS2 CERT1 CFAP126 CFL2 CGAS CHCHD3 CHCHD4 CHID1 CHMP3 CHMP4A CHP1 CHRNB1 CIAPIN1 CIB1 CIBAR1 CIDEC CISH CKAP2 CKAP2L CKB CLCC1 CLCN7 CLDN1 CLEC3B CLIC1 CLIC5 CLINT1 CLK3 CLN5 CLPTM1 CLTA CLTC CMTM8 CMTR1 CNDP2 CNN1 CNN2 CNOT7 CNOT9 CNP COA8 COG6 COL11A1 COL12A1 COL1A2 COL3A1 COL9A2 COMMD9 COMT COPB1 COPS9 COQ8A CPE CPSF6 CPTP CRABP2 CRELD2 CTNNB1 CTNS CTSA CTSB CTSC CTSH CTSS CTSV CXADR CXCL8 CYLD CYRIA DARS2 DAZAP2 DBNL DCAF12 DCK DCN DCTN3 DDAH2 DDB1 DDIT4 DDRGK1 DDX27 DDX39B DDX47 DERL1 DHX30 DHX36 DHX9 DIMT1 DLC1 DLST DMAC2 DNA2 DNAJB1 DNAJB11 DNAJB12 DNAJB4 DNAJC11 DNAJC5 DNAJC6 DNASE1L1 DNM1 DNM1L DOLK DPCD DPM2 DPT DPY30 DPYSL2 DRD1 DRG2 DSE DUSP10 DUSP18 DUSP6 DYNLL1 DYNLL2 DYNLRB1 DYSF ECHS1 ECSIT EDF1 EDNRA EEF1AKMT3 EFHD2 EFNA1 EHD1 EID3 EIF3B EIF3G EIF3L EIF5A ELMO2 ELMOD2 ELN ELOVL5 ELOVL7 EMC10 EMC3 EMC4 EMC6 EMC7 EMP2 ENHO ENO1 ENPP4 ENTPD5 ENY2 ERCC1 ERCC6L ERGIC3 ERLIN2 ETAA1 ETV6 EVC2 EXOC8 EXOSC4 EXOSC9 EXT1 EXT2 EZR F11R F2R F2RL1 FABP3 FABP5 FADS2 FADS3 FAHD1 FAM110B FAM13A FAM149B1 FAP FASN FASTKD4 FBXL5 FBXO4 FBXO7 FDFT1 FDX1 FDX2 FDXR FEN1 FERMT3 FGF1 FGF18 FGL2 FIBIN FIS1 FKBP10 FKBP1A FKBP2 FKBP9 FN1 FNDC4 FOXRED1 FPGS FSTL1 FURIN FUT1 FUT4 FUT8 FYTTD1 GABRA4 GABRB1 GADD45A GAL3ST4 GALNT1 GATD1 GBA1 GDI1 GGCX GHR GID8 GKAP1 GLUD1 GLYCTK GNAT1 GNG2 GNS GOLT1B GOT1 GOT2 GPAT4 GPBAR1 GPI GPR137 GPR183 GPR68 GRB14 GRINA GRK5 GRPEL1 GRWD1 GTF2F1 GUCA1A GUK1 HACD4 HACE1 HACL2 HAGH HAS2 HASPIN HAUS1 HAX1 HCRTR1 HES1 HIF1A HMGB1 HMGB2 HMGCR HMGN2 HMGN3 HNRNPK HP1BP3 HPCAL1 HSD11B1L HSD17B10 HSD17B12 HSDL1 HSP90AA1 HSP90B1 HSPA13 HSPA5 HSPA8 HSPA9 HSPB6 HSPB8 HSPD1 HSPE1 HSPH1 HTR2A HYAL1 HYLS1 ID2 IDE IDI1 IFI30 IFI6 IFT57 IGFBP2 IGFBP3 IGIP IKBIP IL16 IL18 IL6 IL7 IMP4 INHBA IRAG1 IRAK1 IRF3 ITGA3 ITGA5 ITGB1 ITM2C ITPR3 ITPRIP IVD JADE1 JAGN1 JCAD JMJD6 JOSD1 KANK2 KANSL2 KCNAB2 KCNB2 KCNMA1 KDELR1 KDELR2 KGD4 KIAA1191 KIF20A KITLG KLHDC2 KMT5B LAMP1 LAMP5 LAMTOR1 LAMTOR4 LAMTOR5 LAP3 LAPTM4B LBH LEP LETM1 LHPP LIMK2 LIPE LLGL1 LONP1 LOX LOXL2 LPCAT3 LRAT LTC4S LUC7L3 LUM LY6G6F M6PR MAFF MANBA MAOA MAP3K13 MAP3K7 MAPK7 MAPKAPK3 MAPRE2 MARCHF3 MARCHF8 MARCKS MARS1 MARS2 MASTL MCIDAS MCM3 MCM8 MCMBP MCRIP2 MDH2 MECR MED10 MED25 MEST METTL21C MFGE8 MFSD1 MGP MGST2 MIA MIA3 MICAL1 MICALL1 MICU1 MIEN1 MIGA2 MINDY2 MINDY3 MIS18A MLLT11 MMAB MOSPD1 MOV10 MPP1 MPV17L2 MRPL1 MRPL11 MRPL12 MRPL14 MRPL15 MRPL16 MRPL17 MRPL18 MRPL20 MRPL21 MRPL27 MRPL28 MRPL30 MRPL35 MRPL37 MRPL38 MRPL4 MRPL45 MRPL51 MRPL54 MRPL55 MRPL58 MRPS11 MRPS16 MRPS18A MRPS18B MRPS2 MRPS21 MRPS25 MRPS26 MRPS34 MRPS35 MRPS5 MRPS6 MRPS7 MSH2 MSN MSRA MSRB1 MT-ATP8 MT-ND3 MT-ND4L MT-ND6 MTARC2 MTCH2 MTMR2 MTPN MTUS1 MVK MXRA8 MYH10 MYO10 MYO1C MYO1D NABP2 NAGA NAGPA NAP1L1 NAPA NAPEPLD NAXE NCDN NCEH1 NCS1 NDP NDRG1 NDRG2 NDST2 NDUFA1 NDUFA10 NDUFA11 NDUFA2 NDUFA7 NDUFA8 NDUFA9 NDUFB1 NDUFB3 NDUFB8 NDUFB9 NDUFC1 NDUFC2 NDUFS2 NDUFS6 NDUFS7 NDUFS8 NDUFV1 NEDD1 NEIL3 NEU1 NFE2L1 NFKBIZ NFX1 NGRN NIFK NIPA2 NIT1 NLRP3 NMD3 NME1 NMNAT1 NMNAT2 NMRAL1 NMT1 NOAZFP NOC2L NOP56 NPB NPC2 NPM1 NPR2 NPY1R NR2C2AP NR2F2 NR4A1 NR4A2 NRN1 NSFL1C NSMCE4A NT5E NTHL1 NTS NUBP1 NUCB1 NUDC NUP93 NUSAP1 OAT OCIAD1 ODAD3 ODF2L OGDH OGN OLA1 OMD ORMDL3 P2RX4 P4HA1 P4HA3 P4HB PABPN1 PACC1 PAF1 PAFAH1B2 PAMR1 PARK7 PARPBP PCCB PCID2 PCMTD1 PCNA PCYOX1L PDE12 PDGFA PDGFRL PDIA3 PDIA4 PDIA5 PDLIM1 PDP1 PEX16 PEX19 PFDN2 PFN1 PGF PGRMC1 PHACTR4 PHB1 PHB2 PHF23 PHPT1 PHTF1 PICK1 PIGW PIH1D1 PIK3CA PIK3IP1 PIK3R2 PIM1 PIN1 PIP4P2 PKN1 PLA2G3 PLA2R1 PLAC9 PLCB1 PLCD4 PLEKHA2 PLEKHO1 PLG PLIN2 PLK1 PLK4 PLN PLPP2 PLPP3 PLRG1 PMPCA PMVK PNKD PNMA1 PNO1 PNRC2 POFUT3 POLG2 POLR1C POLR2I PON2 POP7 POR PPIA PPIP5K1 PPP1CB PPP1R15A PPP1R8 PPP2R3C PPP3R1 PPP4C PRAF2 PRCP PRDX6 PRELID1 PRELP PRKAR1A PRKAR2B PRKCSH PRMT6 PROCR PRP4K PRPF3 PRRG1 PRSS2 PRSS23 PRSS35 PRXL2B PSAP PSD PSEN2 PSENEN PSIP1 PSMA1 PSMA2 PSMB1 PSMB2 PSMB3 PSMB4 PSMB5 PSMB6 PSMB7 PSMC2 PSMC4 PSMC5 PSRC1 PTGER3 PTGES PTGIS PTGS2 PTOV1 PTPA PTPRN PYCR1 PYCR2 QPCT QPCTL RAB13 RAB18 RAB1B RAB5A RAB5C RAB8B RABEP2 RABGEF1 RACK1 RAD21 RAD51 RAF1 RANGRF RARRES2 RARS2 RASGRP2 RBM5 RBM8A RBP4 RCN3 RDH10 RDH5 RER1 RGS10 RGS5 RGS7 RHOU RHPN2 RILPL1 RILPL2 RITA1 RNASEH2A RNASEK RND1 RNF144B RNF146 RNF170 RNPS1 ROGDI ROMO1 RPH3AL RPL11 RPL23 RPL26 RPL5 RPS19BP1 RPS25 RPS3A RPS6 RPS8 RPUSD3 RRS1 RSRC1 RUMY1 S100A10 S100A16 SACM1L SAP18 SAR1A SARAF SAYSD1 SBDS SCAP SCLY SCRN1 SDAD1 SDC1 SDHA SDHC SDHD SEC16B SEC23A SEC24A SEPTIN2 SEPTIN7 SEPTIN8 SERPINH1 SEZ6L2 SFXN3 SFXN4 SGCB SGCE SGK1 SH3BGRL3 SH3GL1 SHKBP1 SHOC2 SHQ1 SIGMAR1 SIRT5 SIRT7 SKA3 SKAP2 SKP1 SLC10A6 SLC17A7 SLC1A1 SLC22A17 SLC25A1 SLC25A11 SLC25A16 SLC25A22 SLC25A25 SLC25A29 SLC25A3 SLC25A33 SLC25A35 SLC25A4 SLC25A40 SLC25A5 SLC25A6 SLC26A2 SLC29A3 SLC2A1 SLC2A3 SLC30A4 SLC35A4 SLC35C1 SLC39A11 SLC43A2 SLC46A1 SLC4A4 SLC51B SLC61A1 SLC6A2 SLC6A9 SLC8A1 SLC9A1 SMARCAD1 SMARCD2 SMDT1 SMPD1 SMUG1 SND1 SNRPB SNRPD2 SNTA1 SNW1 SNX15 SNX2 SNX8 SOD2 SPART SPC24 SPDL1 SPICE1 SPNS1 SPP1 SPRY1 SPRY2 SPRY4 SRD5A1 SRPX2 SRR SRSF6 SS18L1 SSR1 SSR3 SST ST3GAL5 ST3GAL6 ST6GAL2 ST8SIA1 STIM1 STING1 STK40 STMN1 STN1 STRN3 STX7 STXBP1 SUMF2 SUMO2 SURF4 SURF6 SV2A SWAP70 SYN1 SYNGR3 TADA2A TATDN1 TBC1D2 TBC1D24 TBCB TBCD TBXA2R TCN2 TECR TES TFB2M TFE3 TG TGFB2 TGFBI TGFBR1 TGFBRAP1 THBD THBS1 THOC7 TIMM8B TIMP1 TLR4 TM9SF1 TMED10 TMED5 TMEM100 TMEM106A TMEM120A TMEM126A TMEM135 TMEM147 TMEM150C TMEM167A TMEM168 TMEM175 TMEM204 TMEM214 TMEM216 TMEM218 TMEM219 TMEM35A TMEM39A TMEM47 TMEM50B TMEM79 TMEM86B TMEM8B TMEM97 TMEM98 TMSB10 TMX1 TMX2 TNFAIP8 TNFRSF11B TNFRSF1A TNS1 TOMM40 TONSL TP53 TPM1 TPM2 TPST2 TPT1 TPX2 TRAP1 TRAPPC11 TRAPPC9 TREX1 TRIB2 TRIB3 TRIM13 TRIM45 TRIP6 TSFM TSN TSPAN12 TSPO TSPYL1 TST TTC23 TTC23L TUBB4A TUBB4B TUSC3 TXN2 TXNDC12 TXNDC9 TXNRD1 TYMS UACA UBA1 UBE2J2 UBL3 UBXN1 UBXN6 UCHL1 UCHL5 UFL1 UFM1 UGDH UHRF1 UNC119 UPK1B URI1 USO1 USP33 USP4 UTP15 VAC14 VAMP3 VAMP4 VAMP7 VASP VCP VDAC2 VEGFA VEGFB VGF VKORC1 VMP1 VOPP1 VPS16 VPS26A VPS28 VPS35 VRK1 WARS1 WASF1 WDFY1 WDR1 WDR12 WDR4 WDR44 WDR48 WDR77 WDR91 WRAP53 XBP1 XYLT2 YBX1 YIF1A YKT6 YPEL5 YRDC YWHAE YWHAH ZBED8 ZBTB8A ZDHHC5 ZDHHC6 ZFP36 ZFTRAF1 ZFYVE27 ZNF205 ZPR1

Column: peerj-10-14369-s007.xlsx-GO-MF_detail-Gene_Symbol
Genes (946): ABCF2 ABHD11 ABITRAM ABR ABT1 ACACA ACAD8 ACADSB ACAP1 ACLY ACO2 ACOX1 ACSF2 ACTA1 ACTA2 ACTB ACTG1 ACTG2 ACTN4 ACTR1B ACTR2 ACTR3 ACVR1 ADA ADAM10 ADAMTS2 ADGRL1 ADGRL2 ADM ADRM1 ADSS1 AIFM2 AJUBA AK4 AKT1 ALAD ALAS1 ALDH1A1 ALDH2 ALS2CL AMH ANGPTL4 ANKRD1 ANO4 ANXA1 ANXA5 AOX1 AP2A2 APEX1 APIP APLF APLN ARCN1 ARFGEF1 ARFRP1 ARHGDIA ARHGEF39 ARID5A ARID5B ARL1 ARL2 ARL2BP ARL3 ARL4A ARL6 ARL8B ARNT ARPC4 ASAP1 ASCC3 ASPN ASS1 ATF4 ATG101 ATIC ATP1A1 ATP1A2 ATP1B3 ATP5F1B ATP5IF1 ATP5MC1 ATP5MC3 ATP6AP1 ATP6V0E1 ATP6V1A ATP6V1B2 ATP6V1E1 AURKA B4GALT1 BAG2 BANP BAP1 BASP1 BCAM BEX3 BIRC5 BLCAP BMP4 BRCA1 BRCC3 BRD2 BSCL2 BTC BUD23 C1QBP C1S C2 CA11 CABP1 CACYBP CALCOCO1 CALCRL CALD1 CALR CALU CAPN1 CAPRIN1 CAPS CAV1 CAV2 CCNA2 CCND1 CCT2 CCT3 CCT6A CCT8 CD81 CD9 CDC25A CDC37 CDC42EP2 CDH1 CDH13 CDH2 CDK1 CDK2 CDK9 CDKN2D CDPF1 CEP120 CEP290 CEP57 CERCAM CERS2 CFL2 CGAS CHMP4A CHORDC1 CHP1 CIAPIN1 CIB1 CKB CKS2 CLCN7 CLDN1 CLDN11 CLEC3B CLK3 CLTA CLTB CLTC CMPK1 CMTM8 CMTR1 CNN1 CNN2 CNOT7 CNOT9 CNP CNPPD1 COL1A1 COL1A2 COMT COPB1 COQ8A CPE CPSF6 CREB1 CRELD1 CRELD2 CRIP1 CRYZL1 CSNK1G3 CSNK2A1 CSNK2B CTH CTNNB1 CTSB CTSC CTSH CTSS CTSV CYLD DARS1 DARS2 DAZAP2 DBNL DBP DCK DCN DDAH1 DDB1 DDC DDIT3 DDX25 DDX27 DDX39B DDX47 DDX56 DENR DERL1 DGKA DHCR7 DHX30 DHX36 DHX38 DHX9 DIMT1 DLC1 DNA2 DNAJB1 DNAJB11 DNAJC2 DNAJC5 DNAJC6 DNM1 DNM1L DNPEP DOHH DPY30 DPYSL2 DQX1 DRAP1 DRG1 DRG2 DSTN DUSP10 DUSP18 DUSP6 DYSF E2F7 E2F8 EDF1 EDN1 EEF1AKMT1 EEPD1 EGR1 EHD1 EIF2D EIF2S2 EIF3B EIF3G EIF3L EIF4A1 EIF4A2 EIF4G2 EIF5A EIF6 ELMO2 ELMOD2 ELN EMC7 ENO1 ENO3 ENY2 ERCC1 ERCC3 ERCC6L ERLIN2 ETV1 ETV6 EXOC8 EXOSC4 EXOSC9 EXT1 EZR F2R F2RL1 FABP3 FABP5 FADD FADS3 FAM13A FAP FBP1 FBXL14 FBXL5 FBXO4 FBXO8 FDX1 FDX2 FDXR FEN1 FERMT3 FGF1 FGF18 FIBIN FKBP10 FKBP1A FKBP2 FKBP9 FN1 FNTB FOXO1 FPGS FSTL1 FTL FURIN FUS FUT8 FXR1 FYTTD1 GADD45A GALM GALNT1 GAPDH GAPDHS GART GDF6 GDI1 GID8 GKAP1 GLUD1 GLYCTK GMEB1 GNAT1 GNG2 GNL3L GOT1 GOT1L1 GOT2 GPBP1 GPI GPR183 GPR68 GRB14 GRK5 GRPEL1 GRPEL2 GRWD1 GSKIP GSN GSS GTF2F1 GTF2F2 GTF2I GUCA1A GUCY1A1 GUCY1B1 GUK1 GYS1 HACD4 HACE1 HACL2 HAGHL HARS1 HASPIN HAUS1 HDHD2 HEBP1 HES1 HEXIM1 HGF HIF1A HINFP HINT1 HMGB1 HMGB2 HMGCR HMGN2 HNRNPK HOXA2 HP1BP3 HPCAL1 HPRT1 HSD11B1L HSD17B14 HSP90AA1 HSP90B1 HSPA2 HSPA5 HSPA8 HSPA9 HSPB6 HSPB8 HSPD1 HSPE1 HSPH1 HYAL1 ID2 IDE IDH1 IDH3B IDI1 IFT57 IL18 IL6 IL7 ILKAP IMP3 IMPDH1 INHBA INTS11 IRAK1 IRAK2 IRAK4 IRF3 ITGA3 ITGB1 ITM2C ITPA IVD JOSD1 JUN KCNB2 KCNJ2 KCNMA1 KCTD15 KIAA1191 KIF20A KIF22 KIF3C KITLG KLHL13 KLHL21 KMT5B L3MBTL2 LAMP1 LAMTOR1 LAMTOR4 LAMTOR5 LANCL1 LAP3 LEP LETM1 LHPP LIMK2 LIPC LLGL1 LONP1 LONP2 LOXL2 LTBP2 LTC4S LUC7L3 M6PR MAFF MAFG MANF MAP3K13 MAP3K7 MAPK13 MAPK7 MAPKAPK3 MAPRE2 MARCHF3 MARCHF8 MARCKS MARS1 MARS2 MASTL MCIDAS MCM3 MCM5 MCM6 MCM7 MCM8 MCMBP MDH2 MED30 MEF2A MEST METTL14 MFAP2 MFSD1 MGP MGST2 MIA MICAL1 MICAL2 MICALL1 MICU1 MIGA2 MINDY2 MINDY3 MIS18A MKNK1 MMAB MOCS1 MOCS3 MON1A MOV10 MPI MRPL1 MRPL11 MRPL12 MRPL14 MRPL18 MRPL20 MRPL30 MRPL35 MRPL37 MRPL51 MRPL55 MRPS11 MRPS16 MRPS18A MRPS18B MRPS2 MRPS21 MRPS25 MRPS26 MRPS34 MRPS35 MRPS5 MRPS6 MRPS7 MSH2 MSN MSRB1 MT-CYB MT-ND3 MT-ND4L MT-ND6 MTA3 MTARC2 MTHFD1L MTMR2 MTPN MVD MVK MYCBP MYH10 MYLK MYO10 MYO1C MYO1D MYOM1 NABP2 NAPEPLD NARS1 NASP NAT14 NAXE NCALD NCS1 NDP NDUFA7 NDUFA8 NDUFA9 NDUFB8 NDUFC2 NDUFS2 NDUFS7 NDUFS8 NDUFV1 NEIL3 NFE2L1 NFE2L2 NFIB NFIL3 NFX1 NGRN NIT1 NLK NLRP3 NME1 NME7 NMNAT1 NMNAT2 NMRAL1 NOAZFP NOL12 NOSIP NPC2 NPR2 NR2F2 NR4A1 NR4A2 NSFL1C NSUN4 NT5E NTHL1 NUBP1 NUCB1 NUDT12 NUDT21 NUSAP1 OAT ODC1 OGN OLA1 OPLAH OSR2 P2RX4 P4HA1 P4HA3 P4HB PABPN1 PAFAH1B2 PAIP2 PAMR1 PANK3 PAPOLA PARK7 PARPBP PCBP4 PCCB PCNA PDCD5 PDE1B PDGFA PDLIM1 PDP1 PEBP1 PEX12 PEX16 PEX19 PFDN1 PFDN2 PFDN5 PFDN6 PFKFB2 PGF PGGT1B PGRMC1 PHACTR4 PHB1 PHB2 PHGDH PHKG2 PICK1 PIH1D1 PIK3CA PIK3R1 PIK3R2 PIM1 PIN1 PKN1 PLA2R1 PLCB1 PLCD4 PLEKHA2 PLG PLK1 PLK4 PLN PLOD1 PLPP3 PLS3 PMVK PNMA1 PNO1 PNPO POLA2 POLB POLE2 POLE3 POLG2 POLR1C POLR1D POLR2E POLR2I POLR2J POLR2K POR PPIA PPIC PPIP5K1 PPP1CB PPP1R8 PPP3R1 PPP4C PRDX1 PRKAB1 PRKAR1A PRKAR2B PRKCSH PRMT6 PROS1 PRP4K PRPS1 PRPSAP1 PRPSAP2 PRRG1 PRSS2 PRSS23 PSD PSIP1 PSMC2 PSMC4 PSMC5 PSPH PTER PTGIS PTGR2 PTGS2 PTPA PTPDC1 PTPRN PTTG1 PYGL QARS1 QPCT QPCTL RAB13 RAB18 RAB1B RAB5A RAB5C RAB8B RABEP2 RABGEF1 RACK1 RAD51 RAF1 RANGRF RARS2 RASA1 RASGRP2 RBFOX2 RBM5 RCAN1 RCAN2 RCN3 RDH5 RFC2 RGS10 RGS16 RGS4 RGS7 RGS9 RHOT1 RILPL1 RILPL2 RIOK3 RNASEH2A RND1 RNF10 RNF146 RNF170 RNF220 RNPS1 ROMO1 RPL10 RPL10A RPL11 RPL23 RPL23A RPL32 RPL39 RPL5 RPL8 RPS11 RPS15 RPS17 RPS2 RPS23 RPS27A RPS3A RPS4X RPS6 RPUSD3 RTEL1 S100A10 S100A16 S100A2 S100A4 SACK1D SAR1A SARS1 SAT1 SBDS SCRN1 SDHC SDHD SEC23A SEPTIN2 SEPTIN7 SEPTIN8 SERPINH1 SF3A2 SGK1 SH3BGRL SH3GL1 SHC1 SIRPA SIRT5 SIRT7 SKA1 SLC25A25 SLC25A3 SLC2A1 SLC4A4 SLC51B SLC8A1 SLC9A1 SMAD4 SMARCAD1 SMPD1 SMUG1 SNAI2 SNRPB SNTA1 SNW1 SNX15 SNX2 SNX29 SNX8 SOD2 SPART SPP1 SPRY2 SRPX2 SRR SRSF6 SRSF7 SS18L1 SST STC1 STIM1 STING1 STK38 STK40 STRN3 STXBP1 SUMO2 SUPT4H1 SUV39H2 SV2A SWAP70 SYN1 TADA2A TARS1 TBC1D1 TBC1D2 TBC1D24 TBCD TCEA2 TCEA3 TES TEX30 TFB2M TFE3 TG TGFB2 TGFBI TGFBR1 THAP3 THAP5 THBD THBS1 THOC7 TIMP1 TIPE1 TM7SF2 TMEM79 TMEM86B TMOD4 TMPO TNFRSF1A TNPO1 TNS1 TONSL TP53 TPM1 TPM2 TPT1 TRAP1 TRAPPC9 TREX1 TRIB2 TRIB3 TRIM13 TRIM2 TRIM38 TRIM44 TRIM45 TSN TSPYL1 TST TTL TTR TUBA4A TUBB TUBB4A TUBB4B TUBG2 TXNRD1 UBA1 UBC UBE2C UBE2D1 UBE2D2 UBE2E3 UBE2H UBE2J2 UBE2M UBXN1 UCHL1 UCHL5 UFL1 UGDH UHRF1 UNC119 UPK1B UPRT URI1 USO1 USP16 USP21 USP33 USP37 USP4 VASP VCAN VCP VDAC2 VEGFA VEGFB VGF VRK1 VWA1 WARS1 WASF1 WDR1 WDR48 WRAP53 XBP1 XPNPEP1 XYLT2 YARS1 YBX1 YWHAG YWHAH ZBED5 ZBTB18 ZBTB8A ZFP36 ZFYVE27 ZGPAT ZNF205 ZNF512 ZPR1 ZRANB3 ZSWIM8

Column: peerj-10-14369.pdf-0-Table_1
Genes (5): CSF1 EREG OSMR PTGS2 SPP1
